Paper: PMC12570206
Source: Rummagene, which extracts columns of genes from supplementary tables. Genes are given as human symbols even where the study used another organism, and not in the table's order.

Column: MBT2-18-e70257-s001.docx-2-Gene
Genes (10): NR1H4, SLC10A2, AQP4, GPBAR1, TPH1, AQP8, GAPDH, AQP3, MUC2, AQP1
